Paper: PMC9259575
Gene lists read by software from the paper's tables and supplementary files (Rummagene). Names were converted to human gene symbols, whatever the organism studied; row order is not kept.

Column: 41598_2022_Article_15225.nxml--Gene_symbol
Caption: also assessed which of the 346 human proteins found to have structural homology to SARS-CoV-**2**  Human proteins with both structural homology to SARS-CoV-2 proteins and associations with clinical indicationsAAK1ACEACVR2AADORA2AADSLAGXTAHCYL2ALBALDH1A1ALOX5APAOC1APPARHGEF1AURKABCRBICC1BMPR2BTKC1SCD27CFBCLCN1CNTFCOMTCRPCTNNB1CTSSCXCL12DPP8EPHA2EPHA8EPHB3EZRFCGR2BFCGR3AFGFR1FGFR3FGFR4FLT3FOLH1FTH1FTLGAAGAD1GBP1GEMGPC1GRIA2GRID2GSK3BGYPAHCKHCN4HVCN1IDEIL2RAIL5ITGA1KCNK10KDRKRASKRT10LEPLGALS2LIG4LRRC8ALTALTFMAPK8IP3MELKMFN2MMP1MSNMTHFRMYDGFNCKIPSDNPC1NTRK1OCLNPAHPDCD1PDPK1PIK3CGPRKG1PTPN23RASGRP1ROCK1SH3GL2SLKSNAP23SNX33SPHK1SPRSTIM1STK17BTHOP1TNK2USP14USP8VCLVEGFAXDH
Genes (102): AAK1, ACE, ACVR2A, ADORA2A, ADSL, AGXT, AHCYL2, ALB, ALDH1A1, ALOX5AP, AOC1, APP, ARHGEF1, AURKA, BCR, BICC1, BMPR2, BTK, C1S, CD27, CFB, CLCN1, CNTF, COMT, CRP, CTNNB1, CTSS, CXCL12, DPP8, EPHA2, EPHA8, EPHB3, EZR, FCGR2B, FCGR3A, FGFR1, FGFR3, FGFR4, FLT3, FOLH1, FTH1, FTL, GAA, GAD1, GBP1, GEM, GPC1, GRIA2, GRID2, GSK3B, GYPA, HCK, HCN4, HVCN1, IDE, IL2RA, IL5, ITGA1, KCNK10, KDR, KRAS, KRT10, LEP, LGALS2, LIG4, LRRC8A, LTA, LTF, MAPK8IP3, MELK, MFN2, MMP1, MSN, MTHFR, MYDGF, NCKIPSD, NPC1, NTRK1, OCLN, PAH, PDCD1, PDPK1, PIK3CG, PRKG1, PTPN23, RASGRP1, ROCK1, SH3GL2, SLK, SNAP23, SNX33, SPHK1, SPR, STIM1, STK17B, THOP1, TNK2, USP14, USP8, VCL, VEGFA, XDH

Column: 41598_2022_15225_MOESM5_ESM.xlsx-Sheet_1-Supplementary_Table_4_The_346_human_proteins_with_structural_homology_to_SARS-CoV-2_that_were_identified_in_this_study
Caption: built into the software implementation of the ProBiS algorithm22,23. Using these criteria, we identified 3**4**  Supplementary Table 4
Genes (345): AAK1, ACACA, ACADSB, ACBD4, ACE, ACVR2A, ADORA2A, ADSL, AFM, AGXT, AHCYL1, AHCYL2, ALB, ALDH1A1, ALDH2, ALDH5A1, ALOX5AP, ANO10, ANTXR2, AOC1, API5, APP, APPL1, ARAP3, ARHGEF1, ARL8A, ASPA, ATL1, ATOX1, AURKA, AZU1, BAG4, BAK1, BCAP29, BCAP31, BCL2L1, BCR, BECN2, BICC1, BICD2, BIN1, BMP2K, BMPR2, BRAF, BRD1, BRD4, BRPF1, BST2, BTK, BUB1B, C1S, CALM3, CAMK2A, CAMK2D, CAPRIN1, CARD9, CASP8AP2, CCNDBP1, CD27, CDK6, CDKL1, CDYL, CEBPB, CEP135, CEP85, CES1, CFB, CHAT, CHEK2, CIP2A, CLCN1, CMTR1, CNTF, COMT, COQ9, CRP, CS, CTNNB1, CTNNBL1, CTSS, CUTC, CXCL12, CYGB, CYLD, DAPK1, DAPK2, DDR2, DLD, DNM1, DPP8, DUSP23, DYNC1H1, DYRK1A, ECH1, EEA1, EGFR, EML2, EPHA2, EPHA8, EPHB3, ERBB2, ESRRG, EZR, FABP1, FASN, FCGR2B, FCGR3A, FECH, FGFR1, FGFR2, FGFR3, FGFR4, FHOD1, FLT3, FOLH1, FTH1, FTL, FTMT, GAA, GAD1, GBP1, GDAP2, GEM, GEMIN5, GFAP, GFUS, GGH, GIMAP2, GLCE, GLDC, GMNC, GMNN, GPC1, GRIA2, GRID2, GSK3B, GSTA1, GSTA2, GUCY1B1, GYPA, HADH, HCK, HCN4, HDAC7, HDAC8, HDC, HEXIM1, HIP1, HMBS, HNMT, HPRT1, HSBP1, HSD17B11, HTATSF1, HVCN1, IDE, IDH2, IKBKB, IKBKG, IL2RA, IL5, ING5, ITGA1, ITPKA, JMJD6, JUN, KCNK10, KCTD5, KDM6B, KDR, KEAP1, KIF11, KRAS, KRT10, LEP, LGALS2, LIG4, LMNA, LMNB1, LRRC8A, LRRFIP1, LTA, LTA4H, LTF, MACROD1, MACROD2, MACROH2A1, MAD1L1, MAD2L1, MAP3K5, MAP4K4, MAPK10, MAPK14, MAPK8IP3, MARK1, MEFV, MELK, MFN1, MFN2, MITF, MMP1, MORC2, MRI1, MRM2, MSN, MTHFD2, MTHFR, MYC, MYCBP, MYDGF, MYH7, MYOC, NCF4, NCKIPSD, NDEL1, NISCH, NPC1, NTRK1, OCLN, OGT, P4HA1, PACSIN2, PAH, PAK1, PARP1, PARP14, PARP2, PARP3, PBRM1, PDCD1, PDCD4, PDCD6IP, PDE2A, PDK2, PDPK1, PDXK, PGD, PGR, PHIP, PIK3C3, PIK3CG, PIK3R2, PIM1, PITRM1, PKLR, PKN1, PLEC, PLK4, POLA1, POLB, POLI, POLN, POLQ, PPARG, PRC1, PRKG1, PSPH, PTGS2, PTH, PTK2, PTK2B, PTPN11, PTPN23, PUM3, RAB2A, RABGEF1, RADIL, RASGRP1, RIGI, ROCK1, RPAP3, RPRD1B, RUVBL1, RYR2, SEC24C, SELENOS, SEPSECS, SET, SF1, SGTA, SH3GL2, SIRT3, SLC25A13, SLK, SMU1, SMYD3, SNAP23, SNX33, SPHK1, SPR, SPTBN1, SRM, STAG1, STAT6, STIM1, STK17B, STK3, STX12, SYCP1, SYNJ2BP, TACC3, TAF1, TCF4, TEX12, THOP1, TK1, TLE1, TNK2, TNPO1, TOP1, TOP2A, TOP3B, TPH2, TPM3, TRIM25, TRIM69, TSG101, TTBK1, TYK2, ULK3, UPF2, UPP2, USP12, USP14, USP15, USP25, USP4, USP7, USP8, USP9X, UTY, VCL, VCP, VDR, VEGFA, VIM, WARS1, XDH, XPO1, XRCC4, YWHAB, YWHAH, YWHAZ, ZMPSTE24, ZMYND8
